Paper: PMC7494547
Gene lists read by software from the paper's tables and supplementary files (Rummagene). Names were converted to human gene symbols, whatever the organism studied; row order is not kept.

Column: v1.xml-Table_2-Unnamed_3
Genes (5): ADAR, IQGAP3, SHE, TDRD10, UBE2Q1
